Paper: PMC12209195
Source: Rummagene, which extracts columns of genes from supplementary tables. Genes are given as human symbols even where the study used another organism, and not in the table's order.

Column: Table1.xlsx-S1b-Table_S1b_Differentially_expressed_genes_in_ECS_cells_at_24hpi_following_infection_with_Ct_E_LFC_2_FDR_0_05
Genes (113): ABCG4 AK4 AMH ANKRD33 AOC1 ARC ARHGAP11A-SCG5 ARHGAP11B ASIC3 ATF3 BATF2 BORCS8-MEF2B BST2 CALML4 CCL2 CCL5 CD177 CKMT2 CMPK2 CRIP1 CSF2 CXCL10 CXCL2 CXCL8 CYP2E1 DCSTAMP DGCR6 DHRS2 DTX3L EEF1A2 EPSTI1 FLACC1 FOS FOSB GRPR HAPLN4 HELZ2 HERC5 HERC6 HID1 HNRNPA1L3 HSD11B1 HYDIN ID2 IFI27 IFI44 IFI44L IFI6 IFIH1 IFIT1 IFITM1 IL1B IL24 IL33 IL7 INSC IRAK2 IRF6 IRF7 ISG15 ISG20 KCND3 KCNJ14 KIF21B LCTL LEKR1 LGALS9 LIF LOC102724428 MT-ND4L MX1 MX2 MYOZ3 NCF2 NFATC2 NR4A2 NR6A1 NUTM2A OAS1 OAS2 OAS3 OASL OLFM1 PARP9 PINLYP PLSCR1 POC1B-GALNT4 PPP1R36 PRKCD PTGS2 RAB20 RIGI RIMBP3B RSAD2 RTP4 SAMD13 SLC25A34 SLC60A1 SMIM10 SMIM38 SPMIP4 STK32A STX11 TMCC3 TMEM217 TMEM238 TNFSF10 TNFSF13B TNFSF15 TPPP3 USP18 VCAM1 XAF1

Column: Table1.xlsx-S1b-Unnamed_1
Genes (111): ABCG4 AK4 AMH ANKRD33 AOC1 ARC ARHGAP11A-SCG5 ARHGAP11B ASIC3 ATF3 BATF2 BST2 CALML4 CCL2 CCL5 CD177 CKMT2 CMPK2 CRIP1 CSF2 CXCL10 CXCL2 CXCL8 CYP2E1 DCSTAMP DGCR6 DHRS2 DTX3L EEF1A2 EPSTI1 FLACC1 FOS FOSB GRPR HAPLN4 HELZ2 HERC5 HERC6 HID1 HNRNPA1L3 HSD11B1 HYDIN ID2 IFI27 IFI44 IFI44L IFI6 IFIH1 IFIT1 IFITM1 IL1B IL24 IL33 IL7 INSC IRAK2 IRF6 IRF7 ISG15 ISG20 KCND3 KCNJ14 KIF21B LCTL LEKR1 LGALS9 LIF LOC102724428 MX1 MX2 MYOZ3 NCF2 NFATC2 NR4A2 NR6A1 NUTM2A OAS1 OAS2 OAS3 OASL OLFM1 PARP9 PINLYP PLSCR1 POC1B-GALNT4 PPP1R36 PRKCD PTGS2 RAB20 RIGI RIMBP3B RSAD2 RTP4 SAMD13 SLC25A34 SLC60A1 SMIM10 SMIM38 SPMIP4 STK32A STX11 TMCC3 TMEM217 TMEM238 TNFSF10 TNFSF13B TNFSF15 TPPP3 USP18 VCAM1 XAF1

Column: Table1.xlsx-S3-Table_S4_DEGs_common_at_both_1hpi_and_24hpi
Genes (5): ANKRD33 ARHGAP11B HNRNPA1L3 POC1B-GALNT4 SMIM10

Column: Table1.xlsx-S4-Table_S4a_Top_20_significantly_enriched_biological_process_terms_for_upregulated_DEGs_at_24hpi
Genes (353): ABCA1 ABL1 ABR ACE ACOD1 ACP5 ADAM17 ADAM9 ADAMTS13 ADH5 ADIPOR2 ADM AHR AICDA AKAP12 AKAP8 AKIRIN2 AKT1 ALAD ALPL ANKRD1 ARID5A ASS1 ATP4B AXL B2M BCL10 BCR BDKRB1 BMP6 BPI BTK C2 C5AR1 CACTIN CAMP CAPN2 CARD9 CASP1 CASP3 CASP4 CASP7 CASP9 CCL2 CCL5 CCR5 CCR7 CD14 CD180 CD274 CD300LB CD36 CD55 CD6 CD68 CD80 CD84 CD86 CD96 CDC73 CDK19 CDK4 CEBPB CEBPE CFH CHMP5 CHUK CITED1 CLDN1 CMPK2 CNP CNR1 CNR2 COL6A1 CPS1 CR2 CSF2 CSF3 CTR9 CTSG CX3CL1 CX3CR1 CXCL1 CXCL10 CXCL11 CXCL13 CXCL16 CXCL2 CXCL3 CXCL5 CXCL8 CXCL9 CYP1A1 CYP27B1 CYRIB DAB2IP DEFA1 DEFA3 DEFA4 DEFA5 DEFA6 DUSP10 EDN1 EDNRA EDNRB EIF2AK2 ELANE EPHB2 EPO ERBIN ESR2 F2R FBXO3 FCGR2B FER FGF10 FMO1 FOS FOSL2 FOXP1 FOXP3 FZD5 GATA1 GBP2 GBP3 GBP5 GBP6 GCH1 GFER GFI1 GGT1 GHSR GIT1 GJA1 GJB2 GJB6 GSTP1 HADHB HAVCR1 HAVCR2 HMGB1 HMGB2 HMGCS2 HNRNPA0 HPGD HSF1 ID1 IDO1 IFNAR1 IFNG IL10 IL10RA IL12A IL12B IL12RB2 IL18 IL1A IL1B IL23R IL24 IL36A IL36B IL36G IL36RN IL38 IL6 INAVA IRAK1 IRAK2 IRAK3 IRAK4 IRF3 IRF5 IRF8 ITGAV JAK2 KCNJ8 KLRK1 KMO LBP LDOC1 LGALS9 LIAS LITAF LTA LTF LY86 LY96 LYN MALT1 MAOB MAP2K3 MAP2K7 MAPK1 MAPK14 MAPK3 MAPK8 MAPKAPK2 MAPKAPK3 MEF2C MGST1 MGST2 MIF MMP8 MPO MRC1 MTDH MYD88 NAGLU NCF2 NFKB1 NFKB2 NFKBIA NFKBIB NFKBIL1 NFKBIZ NKX2-1 NLRC3 NLRP3 NOCT NOD2 NOS1 NOS2 NOS3 NOTCH1 NQO1 NR1D1 NR1H3 NR1H4 NR2C2 NR4A1 NUCLEOLIN NUGGC OGT OTUD5 P2RX7 PABPN1 PAF1 PALM3 PCK1 PCSK1 PDCD1LG2 PDCD4 PDE2A PDE4B PDE4D PELI1 PENK PF4 PLAA PLCG2 PLSCR1 PLSCR2 PLSCR3 PLSCR4 PPARD PPBP PPM1E PRDM1 PRDX2 PRDX3 PRKCA PRKCE PRPF8 PTAFR PTGER1 PTGER2 PTGER3 PTGER4 PTGFR PTGIR PTGS2 PTPN22 PYCARD RARA RELA RHOA RIPK2 RPL13A RPS6KA3 RPS6KB1 S100A14 S100A8 S100A9 SASH1 SBNO2 SCARB1 SCGB1A1 SCIMP SELENOS SERPINE1 SGMS1 SHPK SIRPA SLC11A1 SLC12A2 SLC7A5 SLPI SMAD6 SNCA SOD2 SPI1 SPON2 SRC SRR SSC5D STAP1 STAR STAT1 STAT5B TAB2 TAP2 TBXA2R TCF3 TFAP2A TH THBD TICAM1 TICAM2 TIFAB TIRAP TJP1 TLR1 TLR2 TLR4 TLR6 TLR9 TNF TNFAIP3 TNFRSF11A TNFRSF1B TNFSF4 TNIP1 TNIP2 TNIP3 TRAF6 TREM2 TRIB1 TRIM41 TRIM5 TRIM6 TRPV4 TSPO TUT4 UGT1A1 UMOD UPF1 VIM WDR83 WNT5A XBP1 ZC3H12A ZFP36

Column: Table1.xlsx-S4-Unnamed_1
Genes (353): ABCA1 ABL1 ABR ACE ACOD1 ACP5 ADAM17 ADAM9 ADAMTS13 ADH5 ADIPOR2 ADM AHR AICDA AKAP12 AKAP8 AKIRIN2 AKT1 ALAD ALPL ANKRD1 ARID5A ASS1 ATP4B AXL B2M BCL10 BCR BDKRB1 BMP6 BPI BTK C2 C5AR1 CACTIN CAMP CAPN2 CARD9 CASP1 CASP3 CASP4 CASP7 CASP9 CCL2 CCL5 CCR5 CCR7 CD14 CD180 CD274 CD300LB CD36 CD55 CD6 CD68 CD80 CD84 CD86 CD96 CDC73 CDK19 CDK4 CEBPB CEBPE CFH CHMP5 CHUK CITED1 CLDN1 CMPK2 CNP CNR1 CNR2 COL6A1 CPS1 CR2 CSF2 CSF3 CTR9 CTSG CX3CL1 CX3CR1 CXCL1 CXCL10 CXCL11 CXCL13 CXCL16 CXCL2 CXCL3 CXCL5 CXCL8 CXCL9 CYP1A1 CYP27B1 CYRIB DAB2IP DEFA1 DEFA1B DEFA3 DEFA4 DEFA5 DEFA6 DUSP10 EDN1 EDNRA EDNRB EIF2AK2 ELANE EPHB2 EPO ERBIN ESR2 F2R FBXO3 FCGR2B FER FGF10 FMO1 FOS FOSL2 FOXP1 FOXP3 FZD5 GATA1 GBP2 GBP3 GBP5 GBP6 GCH1 GFER GFI1 GGT1 GHSR GIT1 GJA1 GJB2 GJB6 GSTP1 HADHB HAVCR1 HAVCR2 HMGB1 HMGB2 HMGCS2 HNRNPA0 HPGD HSF1 IDO1 IFNAR1 IFNG IL10 IL10RA IL12A IL12B IL12RB2 IL18 IL1A IL1B IL23R IL24 IL36A IL36B IL36G IL36RN IL38 IL6 INAVA IRAK1 IRAK2 IRAK3 IRAK4 IRF3 IRF5 IRF8 ITGAV JAK2 KCNJ8 KLRK1 KMO LBP LDOC1 LGALS9 LIAS LITAF LTA LTF LY86 LY96 LYN MALT1 MAOB MAP2K3 MAP2K7 MAPK1 MAPK14 MAPK3 MAPK8 MAPKAPK2 MAPKAPK3 MEF2C MGST1 MGST2 MIF MMP8 MPO MRC1 MTDH MYD88 NAGLU NCF2 NFKB1 NFKB2 NFKBIA NFKBIB NFKBIL1 NFKBIZ NKX2-1 NLRC3 NLRP3 NOCT NOD2 NOS1 NOS2 NOS3 NOTCH1 NQO1 NR1D1 NR1H3 NR1H4 NR2C2 NR4A1 NUCLEOLIN NUGGC OGT OTUD5 P2RX7 PABPN1 PAF1 PALM3 PCK1 PCSK1 PDCD1LG2 PDCD4 PDE2A PDE4B PDE4D PELI1 PENK PF4 PLAA PLCG2 PLSCR1 PLSCR2 PLSCR3 PLSCR4 PPARD PPBP PPM1E PRDM1 PRDX2 PRDX3 PRKCA PRKCE PRPF8 PTAFR PTGER1 PTGER2 PTGER3 PTGER4 PTGFR PTGIR PTGS2 PTPN22 PYCARD RARA RELA RHOA RIPK2 RPL13A RPS6KA3 RPS6KB1 S100A14 S100A8 S100A9 SASH1 SBNO2 SCARB1 SCGB1A1 SCIMP SELENOS SERPINE1 SGMS1 SHPK SIRPA SLC11A1 SLC12A2 SLC7A5 SLPI SMAD6 SNCA SOD2 SPI1 SPON2 SRC SRR SSC5D STAP1 STAR STAT1 STAT5B TAB2 TAP2 TBXA2R TCF3 TFAP2A TH THBD TICAM1 TICAM2 TIFAB TIRAP TJP1 TLR1 TLR2 TLR4 TLR6 TLR9 TNF TNFAIP3 TNFRSF11A TNFRSF1B TNFSF4 TNIP1 TNIP2 TNIP3 TRAF6 TREM2 TRIB1 TRIM41 TRIM5 TRIM6 TRPV4 TSPO TUT4 UGT1A1 UMOD UPF1 VIM WDR83 WNT5A XBP1 ZC3H12A ZFP36

Column: Table1.xlsx-S5-Table_S5a_Significantly_enriched_pathways_from_the_reactome_pathway_database_for_upregulated_DEGs_at_24hpi
Genes (76): ABCE1 ADAR BST2 EGR1 EIF2AK2 GBP2 HFE HLA-A HLA-B HLA-C HLA-E HLA-F HLA-G IFI27 IFI35 IFI6 IFIT1 IFIT2 IFIT3 IFIT5 IFITM1 IFITM2 IFITM3 IFNA1 IFNA10 IFNA14 IFNA16 IFNA17 IFNA2 IFNA21 IFNA4 IFNA5 IFNA6 IFNA7 IFNA8 IFNAR1 IFNAR2 IFNB1 IP6K2 IRF1 IRF2 IRF3 IRF4 IRF5 IRF6 IRF7 IRF8 IRF9 ISG15 ISG20 JAK1 KPNA1 MX1 MX2 OAS1 OAS2 OAS3 OASL PSMB8 PTPN1 PTPN11 PTPN6 RNASEL RPS27A RSAD2 SAMHD1 SOCS1 SOCS3 STAT1 STAT2 TYK2 UBA52 UBB UBC USP18 XAF1

Column: Table1.xlsx-S5-Unnamed_1
Genes (75): ABCE1 ADAR BST2 EGR1 EIF2AK2 GBP2 HLA-A HLA-B HLA-C HLA-E HLA-F HLA-G IFI27 IFI35 IFI6 IFIT1 IFIT2 IFIT3 IFIT5 IFITM1 IFITM2 IFITM3 IFNA1 IFNA10 IFNA14 IFNA16 IFNA17 IFNA2 IFNA21 IFNA4 IFNA5 IFNA6 IFNA7 IFNA8 IFNAR1 IFNAR2 IFNB1 IP6K2 IRF1 IRF2 IRF3 IRF4 IRF5 IRF6 IRF7 IRF8 IRF9 ISG15 ISG20 JAK1 KPNA1 MX1 MX2 OAS1 OAS2 OAS3 OASL PSMB8 PTPN1 PTPN11 PTPN6 RNASEL RPS27A RSAD2 SAMHD1 SOCS1 SOCS3 STAT1 STAT2 TYK2 UBA52 UBB UBC USP18 XAF1
